Paper: PMC9895858
Source: Rummagene, which extracts columns of genes from supplementary tables. Genes are given as human symbols even where the study used another organism, and not in the table's order.

Column: Table2.XLSX-table_S1_Immune_Genes-Table_S1_2483_Immune_genes_from_the_ImmPort_database
Caption: Click here for additional data file
Genes (1375): IL16 LGR4 CELA1 PPARG HSP90AB1 MICB SEMA4B BTK S1PR1 CSF1 HTN1 SEMA4D DEFB1 DEFB107A TNFSF10 ROBO1 CCR6 ULBP3 PAEP IFNA6 MAP3K8 PRKCB GHRH CCR5 RARB MUC4 RAC2 IL1A NEDD4 OPRL1 TXK S100A10 C8G IL17C NR2F6 TKFC GDF15 IL38 PDGFC SPP1 DEFA1B SEMA4A IGF1 CORT PSME1 ACKR2 PSMC2 NFATC1 THRB OPRK1 FAS IL31 HCST CXCL1 VGF NR1I2 ESR2 IFNA2 NPR1 IL21 CTSG SCGB3A1 CHGB HSPA2 NOX4 FSHR LCN15 PNOC RFX5 IL10 GNRHR MAPK3 MIF ENG THBS1 IRF1 IFNA21 ACVR2A RARA RAET1E CYSLTR1 KLRC3 BPIFB3 CSF2RA FLT3 AKT3 FABP2 OSM FCER1G REG1A NCR3 TPT1 BMP5 IL15 PSMC4 GAST GH2 AGTR1 NMBR GFAP SEMA4G IFNAR2 DEFB125 NOX3 EPPIN EGF IL18RAP MIA CCR7 SEMA3E HSP90AA1 RBP1 ANGPTL2 CHGA PAK6 IFIH1 TNFSF18 NRG2 IL17RA TAFA4 PROC CRHR2 CCL5 LEPR TRIM27 S100A11 PDGFD NR4A1 IFNAR1 KLRK1 SDC2 PRL HJV DAXX IL6R VEGFC GRAP2 SRC VCAM1 PSMC3 IL33 NR2C1 PSMD14 ANGPTL5 TFR2 FAM3D KIR2DL1 HLA-DMB CRHR1 TLR4 TMSB4X HLA-DPB1 PTGER3 PSPN VAV2 PTN CYLD HTR3B REG3G RLN3 GHSR LEP TNFRSF11A CSK OPRM1 SEMA3C NR1H4 BPI SYK RORC IL12A GMFB CD1C ITGB2 FABP12 IFNA10 MAPK8 PIK3R3 IL9R CALCR CD247 DEFB103A GPI IL1RAP TNFSF14 NPY RETN ALB MSR1 PSMB8 PTHLH CDH1 PIK3R5 CD22 CLCF1 APOM PGLYRP2 LCN2 PSMD5 IFNGR1 CTF1 IDO1 SDC3 PTAFR UMODL1 PF4 A2M IL25 LTF GDF2 TRIM5 MAP2K2 DEFA3 HTR3A RBP4 CDK4 TRH HNF4A S100A2 NDP CCL22 TSHR CCR3 CXCL16 SERPIND1 LAT TNFSF9 NPPB LTBP4 NOX1 GDF10 KIR2DS4 MX1 SEMA4F NR5A1 PLXNB2 PPP3CC KLRC1 TNFRSF25 GHRHR S100B JAK1 PTGS2 S100A9 NFKB1 CD40LG NR4A3 PLXNA1 IAPP CRLF1 INHBB KIR2DS1 IFNK TAFA1 MLN ERAP1 MARCO CD8B TNFSF11 PTH GALR2 FLT3LG BMP7 MAP3K14 FABP4 TNFRSF9 PPIA FGF10 RAET1L IFNG CCL4L1 TAFA2 STC2 GNRH2 CD40 CCL2 PTGDS GBP2 ANGPTL7 DEFB126 CCL24 PDGFA KL AGER ADM ADIPOR1 COLEC10 CRH IL13RA2 RXFP2 DEFB105B CREB1 LTB BECN1 TNC DEFB132 FGF20 AVPR1A PLAU PDIA3 KNG1 SEMA5A PLCG1 CD1A GH1 CXCR2 LRSAM1 ANGPT1 TOR2A CCR4 KCNH2 IL23R SST LILRB3 WNT5A IL5 AMHR2 KIR3DL3 DEFB131B CRABP2 IL23A CBLB KDR HLA-DRB3 IGF1R GHRL FASLG TNFAIP3 HMGB1 IL20RA FGF18 CAMP OSTN PAK4 GPHB5 TG INSL4 NR2C2 MC1R LCN12 IL12B IL21R NRG1 RFXANK CCL17 ZC3HAV1L HSPA5 IL5RA APOBEC3C GNLY IL36R LHCGR CXCL3 SH2D1A IL11RA BMP3 ULBP1 PPP4C CDC42 RORB DEFB119 NR1I3 IL24 BRD8 FGFR2 RASGRP1 CHIT1 CCR10 IREB2 NR3C1 TGFB2 CMKLR1 IL13RA1 NFAT5 CD244 BMP4 PIK3R2 IFNW1 IL26 TNFRSF1A FGF3 NOD1 SLIT2 MTNR1A RETNLB FCGR3A CGB3 NTF3 RASGRP3 SEMA3G ESR1 NR6A1 TNFRSF19 GMFG BMP8B GREM2 NDRG1 PTK2 PTK2B PRTN3 DEFA5 B2M CCRL2 IL17RC PROCR DEFB121 CCL3 PPP3R2 SEMG2 TLR7 AIMP1 SHC3 LMBR1L TNFRSF4 NGF GAL CDNF CCR9 VAV3 PIK3CG SPINK5 AVP S100A12 PENK CCL23 BPIFA1 PCSK2 IGH GREM1 PF4V1 IFNA13 CSPG5 TYK2 DEFB123 FGR GKN1 CIITA FGF23 DCD FGF8 ECPAS BID TNFRSF12A TLR2 CGB5 SP1 PPBP NPPA NR2F1 IL17A TRPC4AP MMP12 IL17RB IL20RB IFNA7 EIF2AK2 DEFB129 CCL16 SLC22A17 IL1RN UCN IFNGR2 NFKBIA CTSB SEMA6C INHBA CXCL2 DEFB118 TNFRSF6B CALCA ADIPOQ IL33R ICOS RAC3 CCR8 NFATC4 RNASEL FGF14 CSH1 IL7 AVPR1B NRP1 BDNF INPP5D CD79A HTR3D TINAGL1 NRAS CXCL6 LTBP1 RXRA CD19 VAV1 APOBEC3G DEFB106A FABP6 OGFR CXCL10 LANCL1 ACKR4 STAT3 FPR1 VDR ACKR3 AGTR2 TNFSF8 MAPT GLP2R SOS1 INHA HRG CCL21 MICA CCL15 IGF2R NFKBIZ LIMS1 RSAD2 S100A16 CYBB SEMA6B SH3BP2 IFNLR1 PRLHR ORM2 IL17RE CKLF ADA2 CMTM8 PDIA2 MASP1 LACRT APOD TXLNA HLA-DQB1 SLIT1 FGF5 CXCL5 TMSB15B MC2R TNFRSF21 SCG2 NR1H2 SBDS S100A8 KLRC2 BST2 FLT1 PSMD8 FIGNL2 CCN2 DUOX2 APOBEC3A ITK PTPN11 TNFRSF18 HLA-C LYN PML DEFB106B PLXNB3 VIP PCSK1 PGLYRP4 CTLA4 CLEC4M IL3RA INSR CD14 PTH2R FCGRT FGF6 DEFB131A CD1B DEFA6 ESM1 FGF2 SEMA5B LOC102723407 TACR1 MET NRTN DEFA4 IFNA8 TAPBPL TCHHL1 PAK2 EED EDN3 PDGFRL BPIFB6 IL13 DEFB105A IGF2 SOS2 PYY TK2 KIR3DL1 PROK1 SEMA3D BCL3 EDNRA LCNL1 IL4 NRP2 PRDX2 IRF3 PPP3CA DEFB114 DLL4 TNFSF13B ICAM1 OBP2A NR3C2 BMP8A KLRC4 SOCS3 HLA-E UCN2 PLA2G2A GDF5 RARG ELANE SHC2 OLR1 KIR2DS5 RNASE2 IL22RA1 APOBEC3F S100A7 PLXNA4 PSMD2 SAA1 HLA-DMA IL3 RAC1 IFNE FPR2 IFNL1 GPHA2 KIR2DL3 BTC SCTR HSPA6 PLXNB1 IL11 CCL14 AQP9 ESRRB CCL4 TGFBR3 SLC40A1 VEGFB TRHR SECTM1 IFITM1 IL22 SSTR2 CD28 DEFB108B GUCA2A CXCR3 TYROBP APOH DKK1 NLRX1 NR0B1 CALCRL ERAP2 CASP3 NFATC2 S100A5 CCL1 CRIPTO INHBC IRF5 HGF HLA-DOA NPPC CETP BCL10 FABP3 RFXAP RELB DEFB130A S100A3 ANXA6 CXCR5 SFTPA2 FAM3B TMPRSS6 CCL18 ACVR2B THRA GPR32 PI15 GDF7 FGF12 DEFB112 FGFR3 SHC4 TNF PRKCQ CD1E NFKBIB GCGR CHP2 TFRC CXCL17 MLNR NPR3 MYDGF TEK UTS2 TAC1 RNASE7 SLC29A3 NR1D1 LEFTY1 LTA PDGFRA IFNA14 CSRP1 PPARA EBI3 BLNK GDF9 ZAP70 HLA-DQA2 DEFB124 CHP1 PTPRC AP3B1 RAF1 PDYN HLA-DRB4 IKBKE DMBT1 MUC5AC TRAF3 KIR3DL2 PRDX1 LGR5 PSMD4 MX2 PGLYRP1 GCG MASP2 FCGR2B ANGPT4 FGF1 ANOS1 PSMC1 CCL3L1 DEFB4B SEMA3F OAS1 PDF IL1R2 ELN CX3CR1 S100A1 S100A7A NTS SLC11A1 CXCR4 IKBKB HMOX1 BMP6 TPM2 GALR3 CMTM3 VEGFD CD209 GPR33 TAP2 MAPK1 C5AR2 AGRP LPA NR2F2 NFYC PLXNC1 RNASE3 CCL13 PSMD11 SFTPA1 CD320 NFKBIE PLAAT4 UBR1 GRB2 CSF2 TNFSF15 CLDN4 JUND CTSL IL17B GLP1R NCOR2 NENF INSL5 RABEP2 KIR2DL5A CCL7 AZU1 SOCS1 IL18 INHBE FGF22 ISG15 STAB2 PPP3R1 VTN CCL27 CSF2RB CALCB JAK2 RLN2 SFTPD TNFSF13 FAM3C CMA1 SLPI FURIN LCN6 PSME2 MAVS NGFR LALBA TMSB10 GZMB NPFF TNFRSF8 IL17RD IL7R NRG3 STING1 FABP9 LCP2 S100G PLXNA3 DDX17 PIK3R1 PGRMC2 TRIM22 TNFSF4 WFDC2 CSHL1 DEFB4A PTGFR IL22RA2 NMB GRK2 MTNR1B CCL8 BPIFA3 HDGFL3 MC3R S1PR2 TCF7L2 TGFBR1 OSGIN1 PTGDR OXTR IL6ST ARG2 BMP1 DUOX1 PRLH IL15RA IL6 SKIC2 HNF4G CR2 PIK3CD HLA-DRB5 ARAF CXCL11 BPHL S100A14 NOD2 FGF4 TSHB FGF16 PSMD1 CD3E CD8A IL4R TLR1 C5 TAP1 IL10RB CLEC11A IL20 ROBO2 HCK HLA-A PTGER4 CD86 RXFP1 PTGDR2 NFYA IL17F SSTR5 ROBO3 PAK1 CCL26 HLA-F IFNL3 HLA-G ECD CXCL13 VIM MPL CSH2 PSMD6 CMTM4 NCR2 AKT1 IL12RB2 PPARD S100A6 JAG2 CD1D ANGPTL1 ACVRL1 S100Z MSTN KLKB1 SEMA3B SORT1 DES LEAP2 NCK2 RBP7 EGFR GDF11 IRF9 KITLG ADRB1 NR1D2 CCK PI3 IL1B HLA-DRB1 TNFRSF1B NOX5 PSMC5 TGFB3 OXT IL32 TBK1 IL36RN CBL NOS1 AVPR2 R3HDML CBLC PDGFRB MAP2K1 CRIM1 DEFB115 NCR1 S100A13 EREG ITGAV LTBR CARD11 MANF RORA CRLF2 ANGPTL4 OGN HDAC1 SHC1 ADRM1 KIR2DL4 ESRRA XCL1 LGMN FCN2 S100P KRAS NEO1 RIGI PROK2 TNFRSF10B PIK3CA AR OPRD1 CMTM6 NR4A2 CXCR1 FGF9 TYMP TMSB4Y IFNA17 NODAL CXCL9 FGF19 RABEP1 FCGR3B GIP IL9 HSPA1L HLA-DQA1 FGF17 SDC4 GDF6 SOD1 FLT4 CD48 PGR PLAUR ACTG1 PRKCG SEMA6A WFIKKN1 PLCG2 AREG LRP1 CACYBP SAA2 SH2D1B ORM1 MC4R LECT2 MCHR2 CRABP1 DCK CCN1 KLRD1 HRAS ISG20 AGT LTBP2 INSL3 DEFB113 AKT2 EDN2 RXRG LTB4R2 JUN TNFRSF14 SDC1 ISG20L2 SEMA4C HAMP PAK3 CXCL14 CANX DEFB136 TNFSF12 MDK EPO IL19 IGL SLURP1 RBP5 LCN10 NR2E1 ACTA1 HTR3E PAK5 SLC10A2 CXCR6 IL10RA APLN PGF TNFRSF10C BMP15 ZC3HAV1 FGF11 IGK BMPR1B FGF13 PRLR CD4 XCR1 DEFB104A CHUK ACVR1B CSF3 PTH1R LIF ZYX EPOR OBP2B ADAR GNRH1 PSMD10 FSHB IRF7 IFNA16 PSMD3 CNTF RXRB QRFP RHOA IFNB1 IL18R1 UNC93B1 NR2E3 PPP3CB HTR1A GPER1 DEFB130B PDGFB INS NCK1 PMP2 PDK1 NR1H3 DEFB116 PTX3 ADM2 ELAVL1 DEFB104B SEMA7A CER1 SEMG1 MR1 CST4 GHR BMPR1A VIPR2 GDF1 NR5A2 HSPA8 HFE CCL3L3 AZGP1 JAG1 IL2RA ACO1 IL31RA CD3D HTR3C CCL11 DEFB107B IKBKG HLA-DPA1 SYTL1 CMTM2 APLNR GRN ADIPOR2 AHNAK CRLF3 SERPINA3 BIRC5 DEFB128 IL2RG LEFTY2 FYN SEMA3A SSTR1 CMTM1 GSK3B OSMR XCL2 ANGPTL6 IL2 KIR2DL2 HSPA1B TGFBR2 CGA CCL25 STC1 IFNL2 SEMA6D CMTM5 C3AR1 FGA PSMD13 STAT1 BMPR2 CGB8 BPIFB1 CSF1R PLXNA2 ACKR1 RELA IFI30 HLA-B GDNF ADRB2 MCHR1 ABCC4 ILK ARRB1 FGF21 TNFRSF13C PRF1 IL27 CTSE TNFRSF10A CX3CL1 IL36G CCL20 FGF7 SEPTIN7 NR0B2 CD79B IL37 BPIFB4 RBP2 DEFB127 IL34 CD81 TLR8 LOC102724971 GALP TGFB1 TUBB3 HLA-DRA PDCD1 CCL19 CCL4L2 PTGER1 MPO SEM1 DEFB135 APOBEC3H HLA-DOB CGB2 EPGN FOS IL17D NFYB PTH2 TNFRSF13B PIK3CB BACH2 FGFR4 LCN9 DHX58 LIFR IFNA1 ARTN CCR1 ITGAL CCN3 CNTFR MALT1 VEGFA IFNA4 TLR3 IFNA5 LHB UTS2B LTBP3 ENDOU FGFR1 BPIFC PSME3 EDNRB ICAM2 TMSB15A LYZ BMP10 GRP FABP7 UCN3 PMCH UBXN1 GDF3 IL12RB1 MBL2 AMBN GNAI1 CALR EDN1 DEFA1 TAPBP SPAG11A CGB1 NTF4 PSMD7 NUDT6 CD3G CRIPTO3 PLXND1 POMC HSPA1A PTPN6 C3 LCN1 ULBP2 ANGPTL3 TIE1 CXCL12 NRG4 OASL CMTM7 PLTP CGB7 F2R BPIFB2 RXFP3 IL1R1 DEFB110 TNFRSF10D TANK CRP BPIFA2 IL2RB TNFRSF17 AEN IL36B AMH LBP GPR17 NAMPT CYSLTR2 HDGF TSLP INS-IGF2 KIR2DS3 THPO ADCYAP1R1 PSMC6 TAFA5 DEFB134 HTN3 FABP5 LCN8 BMP2 FGFRL1 CD72 IL27RA CCL28 PPY NOS2 ESRRG IL36A AMELX ACVR1C MMP9 CSF3R VIPR1 DEFB103B CD70 PGLYRP3 PGC HBEGF INSL6 SCT PLSCR1 F2RL1 NFATC3 LMBR1 HSPA4 LCK CAT LTB4R SPAG11B MAPK14 CD74 RLN1 BRAF PTGER2 COLEC12 TNFRSF11B TEC PRKCA CXCL8 GIPR CTSS LGR6 RAET1G C5AR1 TAFA3 TGFA

Column: Table7.XLSX-Sheet_1-Only_DEG_AND_Immport
Caption: Click here for additional data file
Genes (303): ITGAL PTGER3 HLA-DQA1 IL11 NOD2 TAC1 HAMP BPIFB2 UTS2 VIM IL19 GPR32 AQP9 PMP2 FGF20 TSHR INSL3 FGF9 TMPRSS6 MTNR1A LAT NCR1 CD72 AMELX TLR7 REG1A BTK GALP FGF10 HLA-DQB1 CCL23 HLA-DPB1 CRABP1 IL2 CD3G IL33R FGA NOS1 LOC102724971 GDF6 CR2 CXCR6 CHIT1 CCL18 CD1D PTH1R LYZ ITGB2 CXCR4 PRL ACKR3 BMP7 OBP2A CCL25 GH1 FASLG LTB4R2 ORM2 HCST MIF IL10RB PTHLH CD247 CD3D DEFB118 MC2R DEFB132 IL37 CCL3 MCHR1 INHBE GZMB HRG IGL CCL4 CRIPTO3 SSTR5 PRF1 ORM1 GREM1 LEFTY1 C3 CHGA IFNL1 ISG20 ESRRB CCR8 TAFA4 CXCL11 STC2 SLC11A1 HLA-DQA2 CD3E APLN KNG1 S100Z CKLF APOBEC3G MC1R IFNG MIA APOH PLAU CCR5 GIP CARD11 TMSB10 IFNK UMODL1 PF4V1 CXCL10 CTSE HSPA2 CGB7 CALCA MMP12 NR1I3 CD70 TNFSF11 CHP2 KLRK1 LBP HLA-F LILRB3 CLEC4M TNFSF13B BPIFB1 TNFRSF13B HLA-DOB AGTR2 FABP7 KLRC3 CCR6 SPINK5 PTGER1 ZAP70 PGLYRP2 FSHB CCL3L3 KLRC4 FGF1 CCK ANGPTL1 CD8B RAC2 LCN1 BMP6 MLN GNLY UCN SEMG1 HMOX1 DLL4 IL12RB1 AZU1 IL27 CXCL9 KLRD1 S100G KIR2DL3 LTB4R HTR3D MBL2 KIR2DL4 OBP2B NPPA IL10RA IL2RB TMSB15B PIK3R5 CCL5 PRKCG ITK NR2E1 FGF21 RETN PTH KIR3DL2 CD8A BIRC5 XCL1 TAPBP IL26 HCK NR0B1 CSF3R IDO1 NMB CRIPTO PLXNA4 DEFB125 HLA-DMB KIR2DL1 S100A14 CXCL13 CD1A DEFA3 AVPR2 CXCL5 MARCO IL12RB2 FAM3B CELA1 PRLHR VIP RNASE3 EBI3 IL21R APOBEC3C TYMP GCGR CD86 PRTN3 LTA FCGR3A TYROBP VEGFA HLA-G PMCH APOBEC3H VAV1 AGER RNASE2 CCL4L2 ICOS KIR3DL1 HLA-B ESM1 IL9R SEMA5B AVPR1B ESRRG HLA-DPA1 RAET1L ANGPTL4 LCP2 CHGB CRLF2 TNFSF9 FGF4 RBP2 XCL2 SH2D1A CCL11 EGF NR5A1 SEMA6D IFNA14 KLRC2 PLXNB3 AMH CCL20 PGF TNFRSF4 CTLA4 TLR8 MSR1 CRP SCG2 IL2RA CD244 KIR3DL3 FABP6 GNRH1 ALB PTGDR BDNF SST LGR5 EPO GDF3 TNFRSF14 RORB ADM PAK6 TNFSF14 MMP9 NR0B2 ACKR2 KIR2DS4 LPA TFR2 CXCR3 FCER1G PCSK2 INHBB EPGN HTR3B DEFB127 TUBB3 TNFRSF18 PDGFRA TNFRSF9 BPI LTB NGF PDCD1 S100A2 CER1 TAFA5 BMPR1B SEMG2 NCOR2

Column: Table7.XLSX-Sheet_1-prognosis
Caption: Click here for additional data file
Genes (519): SLC6A19 TSPYL1 TRPM3 SLC10A2 ZNF658 ECI2 ZNF627 PPIAP40 ARL6IP4 ATP6V1C2 FBXO34 RMND5A KCNJ15 FAHD1 CC2D2A SLC31A2 SAP25 ATP6V1G1 KIAA1191 ZNF821 TLR3 SIPA1L1 CEACAM1 TRUB2 ACAT1 NIPAL3 PGCKA1 IL20RA NPEPL1 FITM2 ZNF844 PARD3B RNF185 B3GALT9 TRMO SCP2 ZNF14 IRF6 NFU1 NAPEPLD LRPPRC MRPS18C CPT2 TEK DIAPH1 APOOL BSPRY SESTD1 DDAH1 TMEM25 CYP51A1 TMEM135 FNBP1L SAA4 VAT1 ABCC4 DNAH17 FCER1A NBEA TMEM82 LYG2 LNX2 DNAJB14 ABHD6 KDF1 EMX2 DHRS12 NT5DC1 ITGA8 DSTN BKGD SPATA18 DONSON FZD1 OTX1 PCCA MGAM AQP1 CRPPA PALS1 ALDH6A1 QTGAL SLC22A2 PABPC1L HNMT G6PC1 RIN2 SLC4A4 GLYAT GLYATL1 ASIC3 TMEM150C SELENOP ATP11A ATP5F1A SUCLA2 RNF20 TRHDE AP1AR CLCN5 PIGO HAO2 NR3C2 HHIPL2 CDC42SE2 HS1BP3 CNNM3 ZC2HC1C CEP68 CLTRN SLC44A3 RORA KIAA1549 WFDC10B TNFRSF10A PSAT1 CPLANE2 MTURN TMEM192 HADH SH3BGRL2 ATXN7L2 SPDEF F2RL1 CRHBP ATP6V1B2 SIK2 TMEM125 MYO6 C1orf210 SLC45A4 CCDC121 SLC22A4 PCBP1 SOWAHB SLC47A1 CDADC1 PAFAH2 SOWAHC ZIC2 HHLA2 NUMBL TMEM106B AGXT2 PLEKHA7 FBXO3 BBS12 BAG1 MAPK8IP1 SLC27A2 HJURP IFT88 SNX29 PITX1 DMGDH EIF4EBP2 CRIM1 KCNN3 STEAP3 ZNF611 MOB3B HADHB ITIH4 DENND11 EZR ATP6V1A IMPA2 MBLAC2 LYRM7 TFAP2A PHYHIPL MMAA OSBPL1A PAQR5 RBM47 HOOK1 ARHGAP10 ANXA8 COL7A1 ARHGEF28 RNF5 ITGA6 SLC7A5 SLC40A1 MYO5B CDKL2 SYNJ2BP IGDCC4 FCHO2 PURA ALAD LMBRD1 PKP4 ZC3H12C DLX4 SERPINA3 MAML2 KLHL36 HACL2 PRUNE2 SLC16A9 ENAM HIBCH SBF2 ZXDA ITPRID2 SAP30L XPC AFG3L2 SLC25A42 MYORG WFDC3 NDFIP1 BBOX1 AJAP1 CAVIN2 TMEM86B MRPS18B PEBP4 DBT SPACDR BPGM CPEB4 GIPC2 DMRT3 TCIRG1 GLUD2 ZHX1-C8orf76 GIN1 OVOL1 SAMM50 ASRGL1 SLC1A1 RNF13 TMEM245 SLC2A9 FAM110C CDHR4 TRPV3 TMEM59 HERC3 DMRTA1 WARS2 ESD RETSAT MXD3 GABBR1 AR PRKAA2 CAB39L CALCRL PLG DNASE1L3 ADCY9 CDS1 FRMD3 ASTN2 PLS1 CCNG1 ARHGAP24 PCGF5 CTBP2 NUDT12 HYAL1 PANK1 NDFIP2 CRAT RGL1 NEDD4L RAB3IP MRPL50 FNIP2 MYLIP CPNE3 RAG1 GPR108 TACC1 TOM1L1 KBTBD3 FRK MATN4 PLCB1 DOCK8 VPS37D CERT1 FREM2 MED7 PEX19 SHROOM4 KCNK5 TCTA CYFIP2 IQGAP2 CA5B AKTIP NBR1 NDUFB6 SLC22A11 TMT1A CYP3A7 FBF1 ANK3 GNG7 VWA8 SPTBN1 HERPUD1 SNX30 HSPA4L AKAP6 TOLLIP ENPEP EPB41L1 HSD17B8 RIT1 SETD3 IQUB EVC ZNF704 PKHD1 CAT ARHGDIG SDHB OTUD7A SNX2 MINDY1 SLC16A12 CHRM3 FRMPD2 KCNN4 NUDT7 FKBP11 COL4A4 TAL2 MAP7 TRAF6 LMTK2 WDR72 TMEM220 ARMC12 TPRG1L PTPN3 SLC22A8 GAREM1 CREBRF LIFR MRPL49 SEPHS2 PIK3R3 FMO1 COQ7 CRABP2 CRB3 SUGCT GBA3 CDC14B GNE RGP1 SMIM19 FHIP1A LDHD ACAA2 SLC60A1 GHR TAF10 ACADM KIF18B TINCR CLYBL ITPKA FBXL6 ABCB7 ANKRD30A MIGA1 PPP1R21 METTL24 AKR1B10 TNFRSF19 LHFPL5 GALK2 ADH5 BARX1 WDR31 ZNF366 PIP5KL1 CRYZ SCAPER PGPEP1 UGT2A3 CRY2 KAT5 FLRT3 DQX1 SHOX2 SCAMP2 ST13 CFAP161 LGR4 OR2B6 HSPG2 BTD TLCD1 LAMTOR3 FBXO21 OTUD1 DHFR2 PDIA2 CTDSPL COL22A1 EN2 HMGCLL1 MYL3 DPP4 VPS11 LRP5 PLEKHF2 RASEF GFPT2 ALDH3A2 PATJ TDRD7 SLC35D2 KRT15 RHBDD3 SUSD4 DLAT GJB1 LRBA NDUFS1 TMEM38B AUH PRDX3 SOX2 IGF1R NCOA4 CRYL1 CCSER1 UBE2C MAT2B EPB41L5 NCR3LG1 SOX6 ELOVL7 OGDHL MOAP1 PLPP3 SLC25A4 AMD1 ZNF549 TOB2 ADGRG1 ACADSB ZCCHC14 TTYH1 PINK1 PTPRB ASNS KIF13B KL SLC3A1 PRKCE CYP4V2 MAST4 GPR160 SORBS2 CRADD CX3CL1 TOMM20 TTC33 PIGV LRRC19 DAB2IP ENPP5 LRRC1 HLF MICU2 RUNDC3B PLCL1 LRRK2 MPP7 A1CF CGN TLN2 EHHADH GPAT3 CBR4 PAIP2B PHOSPHO2 NTN4 MOCS2 CUBN RIMKLA DMXL1 MYCBPAP AMOT CLDN10 TMEM232 NEBL CCNDBP1 IBA57 GOLGA6L2 PRELID2 ZNF189 OGDH ATP2B3 THRB PECR SGCB SENP8 ACOX1 FUT6 EMCN PTPRG IGBP1 MMUT MTHFS ARMH1 ZNF396 ACVR2A PGAP4

Column: Table7.XLSX-Sheet_1-Lasso; Table8.XLSX-table_S7_LASSO_Cox-Table_S7_The_Lasso_regression_analysis_in_immune_genes
Caption: Click here for additional data file
Genes (6): PI3 SAA1 IFI30 SAA2 IL20RB PAEP

Column: Table6.XLSX-Sheet_1-Only_Immport
Caption: Click here for additional data file
Genes (1067): FGF3 EIF2AK2 ILK PCSK1 PIK3CB RELA NODAL SEMA7A CMTM3 FLT3 IRF5 CGB8 TXLNA IFNA16 CDC42 NOS2 CMTM8 TEK DEFB110 APOBEC3F VGF FGF7 ANGPT1 NRP2 IL21 HLA-DRA ACVR2A RLN3 PRKCB GDF9 TKFC CCL16 IRF7 TRH RLN2 PLXNA1 SORT1 FGF14 AGT AGTR1 ECPAS MUC5AC CD1C CD14 SRC FPR1 NMBR FGF12 TNFRSF10D DEFB135 FAM3D ADRB2 CSF2RB CGB3 LECT2 NFKBIB SPP1 AKT2 HGF NRTN CSH1 GUCA2A CD4 VEGFD CCR9 S100A7 CNTFR CCL19 MPL ROBO1 RABEP2 IFIH1 DEFA5 CGB1 TNF NFYB AR CYLD ELAVL1 NRG4 NR3C1 DEFB134 CLCF1 S100A6 CXCL6 OAS1 LGMN OSMR IL4 GHR DEFB124 BID ACKR1 RAC1 FGF6 NR1I2 PLA2G2A MAPK3 BMP3 CMTM7 LACRT TOR2A TGFA MAPK8 LIMS1 NR2F1 OPRL1 PPP4C PSMD5 CYSLTR1 NRG2 CMA1 MUC4 SEMA3A PSMD4 FGF11 SDC3 ISG15 CMTM1 GDNF PML CST4 PSMC4 IFNW1 LCN6 S100A9 TGFBR1 LCN8 NPFF SFTPA1 XCR1 SOCS1 CLEC11A PTGS2 BPIFA2 MAP2K2 LGR6 IL3RA RBP5 NDP IL11RA IL23A IL17D PDGFD ACVR1B NPY ACVR2B PF4 DEFB130A MICB CD209 IKBKG FGF2 SBDS PIK3CA TNFSF12 PIK3R1 INPP5D PPP3CB TNFRSF12A NCK1 TAFA2 GREM2 IFNGR2 PLTP CX3CL1 FABP9 SPAG11A NRG3 KLKB1 OXTR BMP10 SEMA3E S100A12 REG3G LCNL1 SOS1 PSMD14 RARA SKIC2 CCL28 MDK FGFR2 IL12A CMTM4 SOCS3 CIITA TGFB1 GPI COLEC10 GH2 INS IGF2R HSPA1B IRF9 ENDOU TK2 ARTN VCAM1 MTNR1B DUOX2 OPRM1 IL3 NOX1 RETNLB GHRHR EDN3 CCR1 CMTM6 GFAP ZYX GMFB PSMB8 LANCL1 HTN1 LCN10 TANK HSP90AB1 TNFAIP3 SEMA4G SEMA6C HFE TAFA3 TRIM5 IGF1R ESR2 GNRH2 BMP5 ACVR1C C3AR1 BPIFB4 HBEGF PGC AVP SPAG11B PLAAT4 IL7R CRHR2 NCK2 IGF2 NRP1 DEFB1 SH3BP2 OSGIN1 ULBP3 GNRHR DEFB131B NR4A2 NCR3 CALCRL CCN1 CCL7 PTH2 MSTN AREG NR2F6 GPHB5 DEFB106A ACTG1 LIF PPARA DEFB119 BPIFA1 FPR2 CD74 IFNB1 LCN9 CD19 LMBR1L PPP3R2 ERAP2 RBP7 DEFB108B IL15RA FAS NR2E3 CCL1 HTN3 CLDN4 FAM3C SERPINA3 MAP3K14 IL36B PPP3R1 JUN PSMD8 NPR3 LTBP4 SHC1 OLR1 MAVS LEP PTAFR PTK2 NR1H3 CRHR1 SDC2 SFTPA2 PTPN11 MX2 NFAT5 NFKBIA ROBO2 NR1D2 S100A13 VIPR1 TGFB2 TCHHL1 IRF1 PDF RXRA NENF TLR1 RARB CTSG CD81 TLR3 SECTM1 FGF23 RFXAP MASP2 TNFRSF10B FGFRL1 VIPR2 IFNA8 MICA LIFR DEFB112 IL31RA S100A5 OSM DEFB107B MANF AMHR2 CCL21 PAK5 CD1B HLA-DRB5 LEFTY2 NGFR IL6R CCN2 PSMC3 VDR FGF13 NTS S100A7A BCL10 FABP4 CCL14 ADRB1 LTBP1 MAPK1 FURIN APOM UTS2B F2R PPARG SLPI ACTA1 SEMA3F FCGR2B CASP3 MAP2K1 CCL3L1 CDK4 PSME1 STING1 HSP90AA1 PLXND1 IKBKB C5AR1 CCL8 CRH NFATC3 RAET1E IL5 IL17RC IL17B CREB1 DEFA4 HLA-DRB4 IL1A PGR TAPBPL CRLF3 KDR BTC RXFP3 CCL27 PDGFB TNFRSF6B MCHR2 PRDX2 OPRK1 IFNA13 SSTR2 APOBEC3A PSMC5 CXCR5 FYN IL13RA2 ACKR4 NR6A1 ANXA6 CACYBP ADAR CALCB SEMA4A RLN1 TXK UCN3 IL2RG IFNE CXCL8 BPHL JAG1 HSPA1L ZC3HAV1L BCL3 TNFSF10 ANGPTL6 C5AR2 CRIM1 NRAS RBP4 GRN LYN SOD1 GPR33 CCL26 RAET1G IL17C CCL15 RXRG CRABP2 VAV2 DEFB104A BST2 PIK3CD RAF1 PDIA3 INHA TG MYDGF ICAM1 PPP3CC TYK2 MR1 NPPB HTR3C FGF5 FGF8 TNFRSF21 CCRL2 CMTM5 NAMPT HLA-DRB1 TNFRSF1A NTF3 GLP2R GALR3 EDNRA CCL2 IL17RD CTF1 PTGER2 SDC1 FLT1 FCGRT CANX PSMD3 BPIFC THRB LOC102723407 PSMC6 DMBT1 ANGPTL3 APLNR TINAGL1 PAK2 BMP8A RASGRP3 BMPR1A BPIFB3 SH2D1B INHBC ACO1 NTF4 GHRL PPY CD79B ESRRA FGF16 TEC ADCYAP1R1 RBP1 GDF1 PDIA2 AKT3 JAK2 HDAC1 IL13 NR1H2 CCN3 HLA-DMA BMPR2 S100A1 CALCR OPRD1 NPPC PSMC2 GDF5 PROK2 BMP8B LRSAM1 FABP5 TMSB15A PIK3R2 PSMD13 IFNL2 FABP2 IL5RA IL6ST KRAS HNF4A AP3B1 R3HDML ELN TIE1 TAFA1 IL13RA1 OGN MAPT DES KLRC1 FABP3 CD40LG TSLP CCL4L1 ARAF DEFB126 IRF3 INHBA BMP4 PRLR DEFB121 NUDT6 FIGNL2 FCN2 KITLG SOS2 STAB2 GRB2 PTGER4 S1PR1 CSF1 ERAP1 C5 NR2C2 IL38 TPT1 SHC2 DEFB105A NR3C2 VEGFB UBXN1 FSHR IL33 DEFB116 IL24 THRA FGF19 CXCL2 IFNA2 TNFRSF25 LHB DEFA1 IL1R1 GDF7 NRG1 TNFRSF11B FGR F2RL1 S100A3 LTBR LEPR SLC10A2 ISG20L2 ITGAV CCR3 SEMA4C AGRP PTPN6 S100A11 CTSS HLA-DOA LCN2 INSL5 SEMA3D TNFSF4 RIGI NOD1 OSTN PLAUR IL1RN STC1 IL4R GAL NFYC VTN IL27RA THBS1 PDGFA NR2F2 SEMA3G NEDD4 CCL17 KIR2DS3 IFNL3 CD48 ICAM2 IFNAR1 B2M PGLYRP4 RORC CYBB IREB2 RFXANK IL36RN EPOR PTN JAG2 RXFP2 IFNA1 GPER1 RNASE7 GNAI1 IGH ADM2 CSK BPIFB6 HTR3E RXFP1 MC4R MAPK14 CORT FLT4 ZC3HAV1 LMBR1 ARRB1 GDF10 PPARD CSF2 SYTL1 TFRC IL23R IKBKE HDGFL3 BMP1 CXCL16 AMBN CCR4 C8G DEFB105B CBL HDGF IL17RA SLC29A3 NR5A2 PDK1 APOD CX3CR1 TPM2 PROC RFX5 DEFB128 SCT NEO1 IL18 ELANE TAP2 CD22 EDNRB S100P POMC SEMA5A IL1RAP PTGDS IFNA5 SCGB3A1 MX1 IL17RE NR4A1 PYY PPP3CA INSL6 NLRX1 IL36R HSPA1A FLT3LG SEMA3C TLR2 DEFB103B ANGPT4 HMGB1 IL32 IL9 PSME2 PDGFRL IFNLR1 PTGDR2 CSRP1 NOX4 IL36A AKT1 CHP1 IL34 IFNA4 DEFA1B CAMP MPO HLA-DRB3 TNFRSF1B SFTPD CSHL1 TRIM22 TAP1 PSMC1 RXRB NFATC1 HRAS CXCR1 CETP DDX17 VAV3 IAPP THPO HLA-E IFNA6 ANGPTL5 LALBA PLXNC1 IFITM1 SERPIND1 CXCL1 RARG HTR3A BECN1 SLC22A17 ROBO3 KIR2DS1 JAK1 INSL4 PTGFR PENK ULBP2 IL1B ADA2 CXCL14 PIK3CG WFDC2 IL22RA2 ADIPOR1 GDF15 FGF18 TNFRSF8 PLCG2 IL6 UCN2 NOX3 CGA CSH2 ACVRL1 NOX5 CBLC SLIT2 TRHR NFYA PGRMC2 ANGPTL2 SCTR HJV LCN15 TNFSF15 ENG CCL22 SHC3 CXCR2 PSMD7 HNF4G TGFB3 PNOC SLURP1 TMSB4Y DEFB4B GRK2 PLSCR1 CSF3 TNFRSF13C RAC3 SEPTIN7 ADIPOR2 MALT1 SDC4 TRIM27 IFNA21 HLA-C A2M IGF1 PTH2R IL10 SEMA6B FABP12 SEMA4D PSMD1 GLP1R TRPC4AP INS-IGF2 IFNA7 S100B GSK3B HLA-A FGFR3 IL25 AVPR1A MAP3K8 KCNH2 PSPN PLCG1 PIK3R3 DEFB104B LRP1 OXT KIR2DL2 TACR1 CNTF GPR17 ECD DKK1 DEFB136 ANGPTL7 IL17RB ESR1 CD1E S100A8 IGL LTBP3 CRLF1 ADIPOQ WNT5A NR1D1 BRAF KL PTK2B GCG VEGFC DEFB114 CSPG5 GKN1 S1PR2 IL20 TNFRSF19 TNFSF13 AIMP1 CHUK IL1R2 NR1H4 CDNF EED TNFRSF10A EREG RORA AZGP1 IL18R1 GRAP2 JUND PPIA DEFB103A CSF1R PGLYRP3 MC3R PROK1 TCF7L2 CXCL12 IL16 DEFA6 UBR1 CDH1 DEFB106B CMTM2 RELB SEMA6A AHNAK PRKCQ IFNGR1 S100A10 PAK1 DEFB130B S100A16 CGB2 GBP2 CAT CXCL17 GDF11 HSPA5 BMP15 RSAD2 DEFB4A NR4A3 PLXNB2 DEFB107A LEAP2 SEMA3B SHC4 TNFSF8 ABCC4 NFKBIZ PLXNA3 PSMD2 LTBP2 FOS IL22RA1 IL36G GPHA2 DCK PROCR CCR10 CTSL ULBP1 UNC93B1 RASGRP1 QRFP PLXNB1 IL17A PI15 TRAF3 NR2C1 OGFR HSPA8 IL22 IL15 IGK CD40 EDN1 BPIFA3 CD79A EGFR LCN12 GAST GALR2 TGFBR3 NCR2 HTR1A KIR2DL5A GMFG CD28 GHRH NFKBIE IL18RAP IL31 PDGFC CBLB NPR1 CGB5 SEM1 GHSR SP1 SYK TNFSF18 CCR7 DCD FGFR1 NFATC2 BACH2 DUOX1 IL7 NFATC4 TNFRSF10C CCL13 STAT1 COLEC12 CMKLR1 TNFRSF11A PTPRC CXCL3 DEFB129 MET CD320 IL20RA IFNA17 BMP2 PDGFRB IL17F DAXX FGF22 CALR SSTR1 PSMD11 GIPR PLXNA2 IFNA10 BLNK TSHB PAK4 MASP1 TGFBR2 ANOS1 PRKCA TLR4 TMSB4X LHCGR DEFB131A PGLYRP1 TNFRSF17 AEN PTX3 TBK1 WFIKKN1 HSPA6 SLC40A1 INSR HSPA4 NFKB1 LGR4 DEFB113 IL12B RNASEL STAT3 CYSLTR2 PSMD10 PDYN PSME3 EDN2 LTF CSF2RA EPPIN CCL24 LCK OASL SLIT1 CTSB BRD8 PRLH KIR2DS5 ADRM1 TNC FGF17 FCGR3B IFNAR2 PSMD6 SEMA4B FGFR4 SEMA4F PRDX1 GDF2 DEFB115 GRP MLNR PAK3 ARG2 PPBP NDRG1 RHOA RABEP1 DEFB123 DHX58

Column: Table6.XLSX-Sheet_1-DEG_AND_Immport
Caption: Click here for additional data file
Genes (309): LTB4R APOBEC3C PRTN3 CTLA4 IFNL1 HLA-DPB1 CD8B CXCR4 HLA-DQB1 RETN PTH1R MIF KLRK1 CXCL5 CD86 CXCL11 CCR5 RAC2 GH1 IL12RB1 HLA-DQA2 KLRC2 DEFB127 BMP7 AVPR2 ORM2 S100G UMODL1 SEMG1 BTK TFR2 OBP2B KLRD1 RAET1L HTR3D XCL2 AVPR1B LEFTY1 MTNR1A NMB LCP2 ACKR2 PMP2 EPO HLA-DMB PRLHR MMP12 VIP BPIFB1 IFNK IL10RB CXCL13 ANGPTL4 RNASE3 IL10RA IL9R CD3E GCGR PDGFRA S100Z PCSK2 APOH CD8A SEMA6D FGF20 CCL23 MSR1 PDCD1 TNFRSF14 MC1R EBI3 VIM FGF21 PTHLH LILRB3 NR0B1 BPIFB2 CD3G TAPBP PTGDR CCL25 MIA IFNG BDNF INHBB PTGER1 PAK6 LOC102724971 BMP6 CCL18 BMPR1B ALB LCN1 SPINK5 IL33R XCL1 VAV1 CRLF2 TNFRSF18 CD1A TAFA5 MLN BPI CXCR6 CALCA SST IL19 KIR3DL2 TYMP FSHB CKLF FAM3B NGF SEMG2 HLA-F PLAU NR2E1 ICOS NPPA IFI30 CARD11 CCL11 GZMB S100A2 GNLY IL11 KIR2DL4 ESM1 IL37 LBP SSTR5 CCK C3 APOBEC3G TNFSF9 ITK PLXNA4 HCK DEFA3 NOD2 CXCR3 CCL20 GPR32 FASLG PTGER3 IL26 TMSB10 TSHR IL12RB2 PRF1 TNFRSF4 CR2 IFNA14 HLA-DOB CHIT1 SEMA5B ACKR3 LPA DEFB118 TNFSF13B RORB OBP2A IL20RB HLA-B NR5A1 S100A14 STC2 GDF3 LGR5 NR0B2 APLN KNG1 MCHR1 PMCH HLA-DQA1 AZU1 GDF6 CCR6 SLC11A1 ESRRG HLA-G PLXNB3 TLR7 PI3 CGB7 CCL3L3 PIK3R5 DEFB132 FCER1G GREM1 EGF ITGAL HCST CTSE HTR3B IL21R INHBE KIR3DL3 EPGN CER1 ESRRB NCR1 PRKCG KLRC4 LYZ KLRC3 CLEC4M ISG20 AGTR2 NR1I3 CHGB FGF1 HLA-DPA1 ADM DEFB125 TMPRSS6 IDO1 TNFSF14 CSF3R AMELX DLL4 PGLYRP2 CD70 CD3D TNFRSF13B CCR8 PAEP UTS2 MARCO IL2RA CD247 AMH CD72 GIP SCG2 CXCL10 HSPA2 PGF CCL3 FCGR3A NCOR2 CHP2 HRG ANGPTL1 FGA PF4V1 LTA CCL4 CCL5 FGF9 CRP TYROBP KIR2DL1 MC2R KIR3DL1 LTB4R2 AQP9 ZAP70 HAMP APOBEC3H CCL4L2 FGF4 IGL SAA1 GALP BIRC5 PTH SAA2 TAFA4 FABP6 FGF10 TLR8 TNFRSF9 IL27 IL2RB AGER CHGA MBL2 IL2 ORM1 TUBB3 TAC1 LAT TNFSF11 CELA1 KIR2DS4 FABP7 RNASE2 LTB ITGB2 CRIPTO3 REG1A CRIPTO RBP2 CD244 TMSB15B INSL3 PRL CXCL9 MMP9 CRABP1 HMOX1 NOS1 CD1D GNRH1 SH2D1A KIR2DL3 VEGFA UCN
